Paper: PMC5043620
Source: Rummagene, which extracts columns of genes from supplementary tables. Genes are given as human symbols even where the study used another organism, and not in the table's order.

Column: 12967_2016_1030_MOESM1_ESM.docx-0-Gene
Genes (5): B2M, HIF1A, CREB1, PPARGC1A, PGK1
